Paper: PMC3382372
Source: Rummagene, which extracts columns of genes from supplementary tables. Genes are given as human symbols even where the study used another organism, and not in the table's order.

Column: PPL-19-663.nxml--Name
Caption: **1**  Neutrophil proteins identified by MALDI-TOF PMF and MS/MS fragmentation. Spot numbers coincide with Fig. (1)KIAA0564NCKAP1LL-plastinHSPA1AHSPA1LvimentinHisRSFGD1IFIT2desminADCC-Enh. Fc Fragmentalbumin-likeZfyve19MAOBb-actinRSSACACNB2CLIC4SNAPANXA3UCH-L5Rho GDIGrancalcinGSTP1PMS2L3PPA1PUS7LMRIS100-A9
Genes (19): ANXA3, CACNB2, CLIC4, CYREN, DES, FGD1, GSTP1, HSPA1A, HSPA1L, IFIT2, MAOB, NCKAP1L, PPA1, PUS7L, S100A9, SNAP25, UCHL5, VIM, VWA8
